Paper: PMC2639636
Gene lists read by software from the paper's tables and supplementary files (Rummagene). Names were converted to human gene symbols, whatever the organism studied; row order is not kept.

Column: mmc2.xls-Main-Name
Caption: Table S5. Summary of Motif Information for Active and Predicted Pseudokinases
Genes (357): PTK6, GUCY2F, LIMK2, ULK4, RPS6KA3, TESK2, AKT3, MAP3K21, MAP3K9, ITK, CLK1, STK32A, MAP2K5, MAPKAPK2, MLKL, NTRK1, ULK1, OSR1, MAP3K6, CDK16, MAP3K13, NRBP1, NEK6, NPR1, SRC, CILK1, TGFBR2, AAK1, MAP3K8, MAP3K2, CDK8, IRAK4, SYK, EIF2AK2, ROR2, AKT1, LYN, CLK4, PRKG2, FES, LMTK2, HUNK, ARAF, MOK, MARK4, CDKL1, CSK, TRRAP, SMG1, GRK5, CDK6, IRAK3, SRM, DCLK2, CDC42BPG, FGR, ZAP70, ACVR1B, LMTK1, STK17A, PRKAA2, GRK6, LATS1, NEK5, RYK, GCK, TSSK4, CDK12, PTK7, NEK8, BMP2K, MATK, STK38L, TESK1, BRSK1, UHMK1, SGK1, CSNK1G2, PLK4, STK25, CLK3, SCYL2, CLK2, GSK3B, NEK7, DAPK2, PAK5, GUCY2C, PKN1, TYRO3, PINK1, TLK2, ACVR1C, PRKAA1, NIM1K, TTK, GRK3, STK35, MAP2K2, TBK1, DYRK4, MYLK4, TTN, RPS6KC1, RIPK3, STK33, FGFR1, MAST1, SBK1, TGFBR1, CDKL5, MASTL, MAP2K6, CDC7, CHEK1, DCLK1, INSRR, PAK6, PRKDC, MST1R, PASK, ULK3, LIMK1, NEK2, CHEK2, AKT2, HCK, MARK1, CDK7, PNCK, RPS6KA1, LRRK1, RPS6KL1, STK26, STK32B, BTK, DYRK3, EIF2AK3, GAK, CDK17, SRPK3, GUCY2D, DYRK2, SLK, FYN, MKNK1, RET, MAP3K5, CDK4, STK11, PSKH2, RPS6KA6, JAK3, BLK, STK3, AURKB, PKD2, MERTK, PRKG1, HIPK2, KSR1, ROS1, BUB1B, CASK, TP53RK, PIK3R4, STKLD1, HIPK1, AMHR2, TEC, FGFR3, CDKL3, MYLK3, PLK3, INSR, PAK1, CDK14, LRRK2, DDR1, PKN2, TLK1, RIPK2, IRAK1, FLT1, STK24, ILK, VRK2, CAMKV, RPS6KA2, VRK3, CSNK1A1, PDK1, TYK2, TSSK2, FLT3, CDKL2, SRPK2, ATR, SIK2, MAPKAPK5, SIK3, MAST2, ALK, NEK11, PAK4, DYRK1A, MARK2, ATM, ACVR1, LCK, MYO3A, PTK2, MAP4K5, MOS, PAK2, MAP2K1, STYK1, SNRK, STK40, MAST4, CDK11A, RAF1, TEK, NEK4, CIT, PKN3, TBCK, RPS6KB2, TNK2, STK17B, MAP3K7, BRAF, BMX, MAP3K1, DDR2, PKD1, SCYL3, MAP2K4, TNK1, EGFR, EIF2AK1, ULK2, NLK, CDK3, PIM3, MAK, ROCK2, STK10, HIPK3, DYRK1B, CDK10, SCYL1, BMPR1B, PRKACG, CDKL4, DCLK3, ACTR2, RPS6KA4, CDK2, NPR2, LMTK3, SRPK1, MTOR, CSF1R, KIT, EIF2AK4, PBK, SGK3, AURKC, TEX14, PAK3, VRK1, NEK1, NEK10, BMPR2, MAP3K4, AXL, PTK2B, KSR2, TAOK2, TSSK6, STK32C, TXK, MAPK9, MAPKAPK3, MAP3K10, MAPK8, CDK5, MYO3B, SGK2, MAP3K11, MAP2K3, PRKX, CDK9, CDK20, RPS6KA5, ERN1, MKNK2, ROCK1, PIM1, MARK3, PDIK1L, NRBP2, TIE1, BMPR1A, DAPK3, BUB1, BRSK2, LATS2, GRK2, MUSK, NEK9, PIM2, NTRK2, KDR, IGF1R, FLT4, PSKH1, FRK, PLK1, MELK, MYLK, MAP4K1, MAP3K20, MST1, SPEG, NEK3, CDK18, TTBK1, MYT1, FER, TSSK3, ROR1, JAK1, PLK2, GRK1, FGFR2, RIPK4, MET, JAK2, MAST3, DAPK1, MAP2K7, NTRK3, GRK4, TSSK1B, IRAK2, RIPK1, FGFR4, MAPK10, LTK, HIPK4, MYLK2, MAP3K3, GSK3A, CDK15, TTBK2
